Gene lists read by software from the paper's tables and supplementary files (Rummagene). Names were converted to human gene symbols, whatever the organism studied; row order is not kept.

Genes (7): ATG4C, ATG4A, ULK2, ATG5, IFNG, ATG12, GABARAPL1
Column: fonc-11-616133.nxml--Gene_symbol
Caption: Figure 7C . We explored the correlation between 7 ARGs and immune cells ( **Table 3**)  Correlation between 7 ARGs and immune cellsPCD8ACD8BCD3DCD3ECD2CD19CD79ACD86CSF1RCCL2CD68IL10NOS2IRF5PTGS2CD163VSIG4MS4A4AITGAMCCR7KIR2DL1KIR2DL3KIR2DL4KIR3DL1KIR3DL2KIR3DL3KIR2DS4HLA-DPB1HLA-DQB1HLA-DRAHLA-DPA1CD1CNRP1ITGAXTBX21STAT4STAT1IFNGTNFGATA3STAT6STAT5AIL13BCL6IL21STAT3IL17AFOXP3CCR8STAT5BTGFB1PDCD1CTLA4LAG3HAVCR2GZMBATG12ATG4AATG4CATG5GABARAPL1ULK2

Genes (63): GABARAPL1, CD86, STAT5B, CD1C, STAT3, CCR8, ITGAX, ATG4A, STAT6, KIR2DL3, MS4A4A, HLA-DQB1, KIR3DL1, TBX21, STAT5A, NRP1, FOXP3, ITGAM, TGFB1, KIR2DL4, CD3E, ULK2, CD68, KIR3DL2, CD19, HLA-DRA, STAT4, NOS2, GATA3, IFNG, STAT1, IL21, CCR7, KIR3DL3, CD79A, IRF5, LAG3, PTGS2, VSIG4, CTLA4, ATG5, CD3D, HLA-DPB1, HLA-DPA1, TNF, CCL2, KIR2DL1, CD163, KIR2DS4, ATG12, CD2, HAVCR2, CD8A, CD8B, IL17A, CSF1R, IL13, ATG4C, BCL6, IL10, GZMB, PDCD1, OCA2
Column: fonc-11-616133.nxml--Gene_markers

Paper: PMC8141647
